Source: Rummagene, which extracts columns of genes from supplementary tables. Genes are given as human symbols even where the study used another organism, and not in the table's order.

Genes (51): LRRC15, RNF185, YTHDF2, RPL15, MTA3, RAD54L2, GABPA, TRRAP, SON, CAPN7, EP300, FBXO28, PIP, AAMP, AGGF1, MET, FYN, CCDC14, ZG16B, EIF3J, MRFAP1, NUP50, SRRM2, PRH1, HEBP1, DDX10, STXBP2, CREB3L1, ROBO1, EIF3F, SPART, NUMB, CCND2, THOC5, AMY1A, CHD8, SDK2, RAB10, PTPN13, SELENOS, UBA1, EML4, ATP6V0A1, MCL1, IFT27, PIK3C3, CEP170, DYNLT1, GOPC, SMG1, CDKN1A
Column: v1.xml-Table_1-UniProt_ID

Paper: PMC13705248
